Paper: PMC9861917
Source: Rummagene, which extracts columns of genes from supplementary tables. Genes are given as human symbols even where the study used another organism, and not in the table's order.

Column: ijms-24-01060.nxml--A
Caption: four groups was determined using both ClinVar and gnomAD sources. Data are summarized in **Table 1**  (A) Number of total missense variants, as obtained from ClinVar and gnomAD data and pathogenic missense variants for proteins in Groups 1–4. (B) Percentage of pathogenic missense variants over total missense variants (% pathogenicity), as obtained from ClinVar and gnomAD data for proteins in Groups 1–4Protein NameSAMD11ALMS1WFS1RP1L1ADAMTS18CNGB1KCNV2CNGA1TRPM1ABCA4BEST1RHORPE65TIMP3(B)
Genes (14): ABCA4 ADAMTS18 ALMS1 BEST1 CNGA1 CNGB1 KCNV2 RHO RP1L1 RPE65 SAMD11 TIMP3 TRPM1 WFS1
